Paper: PMC3554647
Source: Rummagene, which extracts columns of genes from supplementary tables. Genes are given as human symbols even where the study used another organism, and not in the table's order.

Column: pone.0054742.s003.docx-0-Table_S2_CpG_sites_identified_as_significantly_associated_p_0_05_with_three_year_survival_by_Cox_Proportional_Hazards_Modeling
Caption: **Table S2**  CpG sites identified as significantly associated (p<0.05) with three year survival by Cox Proportional Hazards Modeling.(DOCX)  Click here for additional data file
Genes (126): TEK, TMEFF2, C4B, UGT1A1, RBP1, TNK1, JAG2, EGR4, MYBL2, BDNF, AHR, MYOD1, EDN1, BCL3, ALPL, MYLK, ZIM3, ICAM1, NOTCH1, SLC6A8, NEO1, MUSK, MST1R, MMP19, CDC25B, SLC5A8, NPR2, DDR2, EYA4, KRAS, PGF, CYP1B1, SOX1, CDK6, ITGA2, PLG, PROK2, CRIPTO, MYCN, SMAD2, RET, XRCC1, HS3ST2, CD81, PTK6, HHIP, SEMA3A, BLK, CD34, ZNF264, EPHX1, JUNB, LMO1, MECOM, MAF, IGFBP3, SEPTIN9, ACVR1, JAK3, ARHGAP9, LTA, FER, IL3, SOD3, FANCA, HLA-DPA1, BCL2A1, KDSR, VAMP8, TGFBR3, RYK, CTLA4, EVI2A, CCKAR, ROR1, LRP2, PHLDA2, RIPK4, INHA, TSC2, IL6, RUNX3, PLAT, YES1, EPHA8, SNURF, ITGB4, SEMA3F, CXCL8, BTK, S100A4, AXL, VAV2, JAK2, F2R, PLS3, PPARG, MC2R, GPX1, TMEFF1, CPA4, GAS7, LYN, BMPR2, HOXA11, MLH1, MYH11, RRAS, PCDH1, DSP, HTR1B, CAVIN3, MFAP4, GLI3, FES, MAP3K1, RASA1, ATP10A, MME, ADGRE3, IRAK1, SH3BP2, GSTP1, NTSR1, LAMC1, CFTR
